Paper: PMC5078585
Gene lists read by software from the paper's tables and supplementary files (Rummagene). Names were converted to human gene symbols, whatever the organism studied; row order is not kept.

Column: mmc2.xlsx-Table_S6-Unnamed_13
Caption: Supplementary tables
Genes (90): ACTN2, ADCY6, ADGRV1, ADNP2, ALPK3, AMIGO2, BLVRA, C3AR1, CAD, CCDC154, CCR3, CDH11, CDH2, CDH23, CDH4, CERS4, CLSTN3, CNTN5, COL21A1, COL5A3, COL6A3, CR1, DNAH10, DST, DYRK4, F3, F5, FAM169A, FAT2, FBLN7, FBN3, FCGBP, FRMD4B, FZD2, GPR156, GRM2, HEMGN, HMCN1, IGFN1, IGSF8, IL17RA, IL7R, ITGA9, ITGB1BP1, ITGB4, KIF26B, LAMA3, LAMA4, LAMB1, LILRA1, LOXHD1, MAML2, MED24, MYO18B, MYO1A, NFATC2, NFKBIB, NLRP2, NLRP7, NOD2, NPHS1, PCDHA1, PCM1, PIEZO1, PLOD3, ROM1, SCARF1, SCRIB, SETD2, SIPA1L3, SMPD2, SPINK5, TAAR1, TAAR2, TBC1D7, TEP1, TJP2, TLN2, TMEM132E, TNC, TNFRSF10C, TNFRSF17, TNFRSF8, TNFRSF9, TRPM1, USP31, VWA8, WDR90, ZNF154, ZNF211

Column: mmc1.docx-3-gene
Caption: Supplementary text and figures
Genes (40): ABCA4, ACLY, ADRA1D, AGT, BCAR1, DGKD, DGKH, ELOVL5, ERBB3, F2, F2R, GNA14, GPR132, GPRC6A, GRM6, IL6R, KIF7, KISS1R, LIMK1, LRRC28, LYSMD4, MAP3K1, MESP1, MTOR, NLRC4, NMS, NOD1, NTSR2, P2RY2, PRKCQ, PROKR2, RP1, TACR3, TIAM1, TIMELESS, TLR10, TNK2, TOLLIP, TRPC7, UNC119
